Paper: PMC11395213
Gene lists read by software from the paper's tables and supplementary files (Rummagene). Names were converted to human gene symbols, whatever the organism studied; row order is not kept.

Column: 12885_2024_Article_12759.nxml-Table_4-Gene_Name
Genes (20): BCL6, DLG2, DMD, EIF5A2, EVC, GPRC5A, GRID2, HDIP1, IL17D, IL1RAPL1, MACROD2, MAD1L1, MYRIP, NRXN3, PDE4D, RBFOX1, SGK1, SLCO5A1, USH2A, ZNF280D

Column: 12885_2024_Article_12759.nxml-Table_5-Gene_Name
Genes (20): ATP1A1, ATP5F1B, BCL6, BRSK1, DLG2, DMD, EEF2, FADS3, FTH1, GPBP1L1, GRIN2D, HSPA8, IL1RAPL1, MACROD2, MAD1L1, PFN1, REG3G, SGK1, SLCO5A1, ZNF280D

Column: 12885_2024_12759_MOESM4_ESM.xlsx-OverExpressedTranscripts-gene_name
Genes (764): AAMP, ABCA8, ABHD16A, ACAN, ACAT1, ACIN1, ACO2, ACTB, ACTR3B, ACY1, ADARB2, ADGB, ADGRF5, ADGRL2, ADGRV1, ADH1C, AFF2, AGR2, AIFM1, AK8, AKR1A1, AKR7A2, ALDH2, ALDOA, ALDOB, AMY2A, ANGPTL2, ANGPTL6, ANKH, ANKRD40, ANO3, ANO4, ANP32D, AP2M1, AP2S1, AP4E1, APEH, APEX1, APH1A, ARF1, ARF5, ARFGAP2, ARHGAP27, ARHGDIA, ARL14EPL, ARL2BP, ARPC1B, ARPC2, ARPC4, ARPC4-TTLL3, ARPIN, ARSG, ASIP, ATF6, ATF6B, ATOX1, ATP11A, ATP13A5, ATP1A1, ATP1B1, ATP5F1A, ATP5F1B, ATP5F1C, ATP5F1D, ATP5F1E, ATP5IF1, ATP5MC1, ATP5MC3, ATP5ME, ATP5MG, ATP5MK, ATP5PD, ATP6V0C, ATP9B, AUP1, AUTS2, BACC1, BACE2, BAG5, BANF1, BAX, BCL2L15, BCL2L2-PABPN1, BCL7C, BECN1, BEST1, BICD1, BMP2K, BOLA1, CA5A, CACNG8, CACUL1, CALM1, CALM2, CALM3, CALR, CAMTA2, CANX, CAPG, CARD11, CARMIL1, CCDC9B, CCNYL1, CCS, CCSER1, CCT2, CCT4, CCT7, CD3G, CD74, CDH23, CDHR3, CDX2, CEL, CELA1, CELA3A, CELA3B, CELF1, CEP112, CES2, CFAP58, CFL1, CHMP2A, CHMP4B, CIB1, CITED2, CKB, CKMT1A, CKMT1B, CLCA1, CLCN5, CLDN3, CLDN7, CMAS, CMSS1, CNBP, CNN1, CNOT11, CNTN4, COA3, COBLL1, COL20A1, COPE, CORO1B, COX4I1, COX4I2, COX5A, COX5B, COX6A1, COX7C, CPA1, CPA2, CPA4, CPB1, CRIP1, CSMD2, CST4, CTNNA3, CTNNB1, CTNNBL1, CTRL, CXCR3, CYBA, CYC1, DAZAP2, DBI, DDOST, DDX39A, DES, DKK2, DMBT1, DNAH12, DNAJA2, DNAJB1, DNAJC15, DNPEP, DOCK9, DRC3, DSTN, DYNC2H1, DYNLL1, DYNLL2, ECSIT, EDF1, EEF1G, EEF2, EFCAB3, EIF1, EIF2B4, EIF2S1, EIF3G, EIF3J, EIF3K, EIF4A1, EIF4A2, EIF4G1, EIF4G2, EIF5, EIF5A, EIF5AL1, EIF6, ELAVL4, ELF3, ELMO3, ELOB, ELOVL6, EMC6, EMG1, ENTPD1, EPCAM, EPHA1, EPHX4, ESRRA, ETFB, EWSR1, EXOSC4, EXPH5, FADS3, FAM194C, FAM234A, FANK1, FASTK, FAU, FBL, FBRSL1, FBXO42, FCGBP, FH, FHIT, FHL1, FIBP, FIRRM, FIS1, FKBP2, FKBP8, FOS, FOXB2, FOXO4, FRMD4A, FRY, FTH1, FTL, FYRD1, FZD3, FZD9, GAL, GALE, GALNT13, GAPDH, GCNT3, GDF9, GHITM, GMPPB, GNAS, GNB2, GNG5B, GPA33, GPBP1L1, GPC5, GPI, GPR158, GPT, GPX2, GPX4, GRIA3, GRIA4, GRIK3, GSK3B, GSS, GSTA2, GSTM4, GSTP1, H2AZ1, H3-3B, HACL2, HDHD3, HDLBP, HECTD4, HERPUD1, HES1, HINT1, HINT2, HMBS, HMGB1, HMGB2, HNRNPA0, HNRNPA2B1, HNRNPA3, HNRNPAB, HNRNPC, HNRNPF, HNRNPK, HNRNPL, HNRNPM, HNRNPUL2, HOOK3, HSD17B10, HSD17B8, HSP90AA1, HSP90AB1, HSP90B1, HSPA5, HSPA6, HSPA8, HSPE1, HSPE1-MOB4, HYPK, IDH1, IDH2, IDH3B, IFRD1, IFT81, ILK, IMPDH2, INPPL1, INS, INS-IGF2, IRF1, IRF7, ISCA2, ITLN1, ITLN2, ITM2B, IVNS1ABP, JADE1, JPT1, JUNB, JUND, KARS1, KCNG2, KCNH8, KCNIP4, KDM8, KLF5, KLHDC8B, KLK15, KRT13, KRT14, KRT16, KRT17, KRT19, KRT20, KRT5, KRT8, KRTCAP3, LAD1, LAMTOR4, LCN6, LDHA, LDHAL6A, LGALS4, LGALS9B, LHX4, LITAF, LMNA, LMTK2, LRMDA, LRRC15, LYZ, MACF1, MACROD2, MANF, MAZ, MCCC1, MCRS1, MCTP1, MDH1, MDH2, MDP1, MGAT2, MGAT5, MGST3, MID1IP1, MIEN1, MLEC, MORF4L2, MOSPD3, MPC2, MRPL12, MRPL15, MRPL2, MRPL43, MRPL52, MRPL55, MRPL9, MSH4, MT1F, MTA2, MTSS1, MVP, MYH11, MYH14, MYL12B, MYL6, MYL9, MYLK, MYO1A, NAA10, NACA, NALCN, NDE1, NDUFA9, NDUFAB1, NDUFB10, NDUFB2, NDUFB6, NDUFB7, NDUFB8, NDUFC2, NDUFS1, NDUFS2, NDUFS3, NDUFS8, NDUFV1, NDUFV2, NEDD8, NEDD8-MDP1, NFKBIA, NKG7, NKIRAS1, NLRC5, NME1, NME1-NME2, NME2, NOP16, NPDC1, NPM3, NR2F6, NR3C1, NRG1, NTAN1, NUCLEOLIN, OAT, OAZ1, OPHN1, OST4, PABPC1, PABPN1, PACRG, PAK3, PALM2AKAP2, PAM16, PCBP1, PCDH11X, PCGF6, PCK2, PCNP, PDE6D, PDE7B, PDIA3, PDIA6, PDZD2, PEAK1, PEPD, PFDN2, PFN1, PGP, PHB1, PHB2, PHGR1, PHYKPL, PIGB, PIGR, PITPNM3, PKM, PLA2G2A, PLB1, PLCB3, PLEKHJ1, PLPP2, PNLIP, PNLIPRP1, PNP, PODXL, POLR2L, POMP, POU2F3, PPAN-P2RY11, PPP1CA, PPP1CC, PPP1R14D, PPP1R1B, PRDX1, PRDX2, PRDX5, PRELID1, PRKCE, PRPF19, PRR15L, PRSS1, PRSS2, PSMA4, PSMA5, PSMA6, PSMA7, PSMB1, PSMB10, PSMB3, PSMB4, PSMB5, PSMB6, PSMB8, PSMC3, PSMC4, PSMD13, PSMD2, PSMD8, PSME1, PSME2, PTBP1, PTDSS1, PTMA, PTP4A2, RAB25, RACK1, RAN, RARS1, RAX2, RBBP7, RBFOX1, RBM25, RBM3, RBM8A, RBP5, RCAN2, RCE1, REG1A, RGS6, RHOA, RIN3, RNASE1, RNF122, RNF13, RNF216, ROMO1, RPL10A, RPL10L, RPL11, RPL12, RPL13, RPL14, RPL15, RPL18, RPL18A, RPL19, RPL22, RPL22L1, RPL23, RPL24, RPL26L1, RPL27, RPL27A, RPL28, RPL3, RPL30, RPL32, RPL34, RPL36AL, RPL37, RPL37A, RPL38, RPL4, RPL5, RPL8, RPLP0, RPLP2, RPS12, RPS13, RPS14, RPS15, RPS17, RPS18, RPS19, RPS21, RPS23, RPS24, RPS27, RPS29, RPS3, RPS4X, RPS5, RPS6, RPS6KA1, RPS9, RRP9, RSF1, RSRC2, RTRAF, RXRA, S100A1, S100A10, S100A6, S100A9, S100G, SAA1, SAA2-SAA4, SAA4, SAMM50, SAP18, SAT1, SCAND1, SCNM1, SCP2, SCYL3, SDHB, SEC61G, SELENOM, SERBP1, SERF2, SERPINB5, SF1, SFPQ, SHOX2, SHROOM2, SKIC2, SLC13A3, SLC23A2, SLC25A1, SLC25A11, SLC25A3, SLC25A39, SLC25A5, SLC27A4, SLC30A9, SLC35G1, SLC39A5, SLC61A1, SMARCD2, SMCO4, SMDT1, SMTN, SNRPD2, SNX17, SNX29, SOD1, SON, SPINT2, SPON2, SPSB3, SPTSSA, SRPRA, SRRT, SRSF1, SRSF2, SRSF3, SRSF5, SSR4, SST, ST14, STAG1, STAP2, STK16, STT3A, STXBP6, SUB1, SUCLG1, SUFU, SULT2B1, SVIL, SYN2, SYN3, SYNE2, TAF10, TAF15, TAFA5, TAGLN, TALDO1, TARDBP, TBCA, TCF4, TENM1, TERT, TEX261, TEX36, TFPT, THAP7, THSD7A, TIMM10, TIMM10B, TIMM13, TKFC, TKT, TKTL1, TM4SF5, TMED2, TMEM108, TMEM132D, TMEM134, TMEM147, TMEM176A, TMEM213, TMEM238, TMEM256, TMEM266, TMEM43, TMEM54, TMSB4X, TNRC6C, TNS3, TOMM6, TPM1, TPM2, TPPP3, TPT1, TRAF4, TREX1, TRIM36, TRIP12, TSC22D1, TSFM, TSG101, TSTD1, TTC27, TUBA1A, TUBB8, TUFM, TXNIP, U2SURP, UBASH3B, UBB, UBE2M, UBL5, UBL7, UBTF, UBXN1, UCP2, UGDH, UGT1A1, UNC45A, UQCR11, UQCRB, UQCRC1, UQCRC2, UQCRQ, USP32, USP4, VANGL1, VDAC3, VIL1, VTI1A, VWA5A, WDR74, WIPF2, WWOX, WWTR1, XBP1, XDH, XKR7, XPO5, YBX1, YWHAE, ZC3H12A, ZC3H13, ZG16, ZNF343, ZNF423, ZNF44, ZNF487, ZNF516, ZNF521, ZNF579, ZNF652, ZNF721, ZPLD1

Column: 12885_2024_12759_MOESM4_ESM.xlsx-UnderExpressedTranscripts-gene_name
Genes (334): ABCD3, ABLIM3, ACBD7, ACTA1, ACTC1, ACTL9, ADAMTS3, ADAMTSL3, ADARB2, ADPRHL1, AFF3, AHCYL2, AMPH, AMZ1, ANAPC10, ANK3, ANKMY1, ANKRD11, ANKRD29, ANKRD65, ANKS1B, AP3B1, APPBP2, ARHGAP18, ARHGEF28, ARHGEF6, ARL15, ARL3, ARMC12, ARPP21, ARSB, ASTN1, ASTN2, ATF7IP, ATOH8, ATP11C, AUTS2, BGLAP, BIN1, BNC2, BORA, BRAP, BRINP1, C8orf44-SGK3, CACNG1, CASP7, CCSER1, CDH12, CDH13, CDK17, CDKL3, CFAP20DC, CFAP299, CFAP58, CFH, CHD9, CHST3, CNNM2, CNPY3, CNTN1, COL21A1, COPA, CPXM2, CRIM1, CRYM, CTNNA3, CTTNBP2NL, CUX2, CYB5R4, CYSLTR2, CYYR1, DAAM1, DACH1, DAPK2, DCLK1, DDX17, DGKI, DHRS4, DKK2, DLL3, DMD, DNAAF9, DOCK3, DPP10, DTX4, DYM, DYSF, ECT2, EDARADD, EEF1A2, EFCAB13, EFCAB8, EGLN2, EPB41, EPHA6, ERCC4, ESRRG, ETV4, EVI2B, FAAH2, FAM168A, FAM184B, FAM186A, FANCC, FBXL7, FGGY, FNBP1, FRAS1, FSD1L, GABPB1, GALNT18, GARIN1B, GLIS1, GPC4, GRAMD4, GRIA2, GRIN2A, GTPBP1, H4C12, HDAC4, HECTD1, HERC1, HIF3A, HMCN1, HOATZ, HS6ST2, HS6ST3, HTR2A, IFT80, IGSF5, IKZF2, INPP4B, ITFG1, JHY, KCNJ15, KCNMB4, KCNQ5, KIAA0040, KIAA1217, KNDC1, LAMA5, LARS2, LCOR, LIMS1, LIPA, LMNB2, LRRC37B, LRRC8B, MACROD2, MALRD1, MAML3, MAN1C1, MAP9, MAST4, MB21D2, MCC, MDGA2, MGAT5B, MICAL2, MICAL3, MID1, MIGA1, MMP17, MMP21, MRRF, MSI1, MTDH, MTUS2, MYO10, MYO3A, MYRIP, NAALADL2, NAV1, NBEA, NCOA6, NDUFAF6, NEDD9, NF1, NFIA, NGEF, NHLRC3, NKAIN2, NLK, NPAS3, NRBP2, NRG2, NRG3, NRIP1, NSD1, NTM, NTRK1, NVL, NXPH1, OPTN, PACSIN3, PALM2AKAP2, PATJ, PAWR, PCDH11X, PCDH9, PGBD1, PHLPP1, PHLPP2, PID1, PLAG1, PLEKHG4B, PLXNB1, POFUT1, POLA1, POLR2B, PPARA, PPARGC1B, PPM1B, PPP1R14C, PPP6R3, PRKCA, PRKCE, PRKCI, PRRC2C, PTPRD, PTPRR, PTPRZ1, PXDC1, RAB2A, RAB3IP, RAB8A, RABGAP1L, RABL3, RASEF, RASGRF1, RCAN2, RHOJ, RILPL2, RIMS1, RIPOR2, RNF141, RPL37A, RPS4Y1, RREB1, RTN4RL1, RUFY1, RYR2, SAMSN1, SATB1, SBF2, SEMA5A, SERGEF, SETD5, SETDB1, SGK3, SGPP1, SHROOM2, SLC1A2, SLC25A21, SLC25A53, SLC26A5, SLC35F2, SLC35F4, SLC4A7, SLIT3, SMARCD3, SMCO2, SMG6, SNRPN, SNTG2, SNX29, SOBP, SORBS2, SPATA17, SPATA2, SPHKAP, SPTSSA, SRCAP, ST6GAL1, STK3, STOX2, STPG1, STXBP5, SUCLG2, SUPT3H, SVOPL, SYK, SYT10, TARS2, TBC1D22A, TBC1D5, TCTN2, TENM4, TESK2, TFAM, TFCP2L1, TGM2, TMEM132B, TMEM132D, TMEM163, TMEM165, TMEM178B, TMEM70, TNIK, TOX2, TP63, TRAPPC9, TREX2, TRIM2, TRIM5, TTC12, TTC21B, TUBA8, TYRP1, UBXN11, UGT1A6, UGT2B28, USP32, USP34, USP44, VAV1, VAV2, VWA5B1, WDPCP, WDR31, WNT8B, ZBTB20, ZFHX3, ZMYM4, ZNF350, ZNF396, ZNF449, ZNF479, ZNF609, ZNF628, ZNF638, ZNF771, ZNF804B, ZPLD1
